Gene lists read by software from the paper's tables and supplementary files (Rummagene). Names were converted to human gene symbols, whatever the organism studied; row order is not kept.

Genes (19): CXCL10, PDP1, PDP2, PHLPP1, PPM1A, PPM1B, PPM1D, PPM1G, PPM1H, PPM1J, PPM1K, PPM1L, PPM1M, PPP2CA, PPP2CB, PPP3CA, PPP3CC, PPP4C, PPTC7
Column: mmc1.docx-2-Gene_name
Caption: Figures S1–S6 and Tables S1–S3

Paper: PMC8634046
